Paper: PMC8862331
Source: Rummagene, which extracts columns of genes from supplementary tables. Genes are given as human symbols even where the study used another organism, and not in the table's order.

Column: 12958_2022_908_MOESM1_ESM.xlsx-Supplemental_Table_1-Supplemental_Table_1_Predicted_Upstream_Regulators_Identified_in_the_Trophoblast
Caption: molecules showing a predicted activation state and 45 showing an inhibited state (Supplementary Table **1**)  Additional file 1: Supplemental Table 1. Predicted upstream regulators identified in the trophoblast
Genes (67): NR1H4, SMAD7, COL18A1, CR1L, SMAD4, PNPT1, IFNB1, MAVS, IFNL1, ALDH1A2, SOX3, IFNA2, NR4A2, HRAS, STAT2, CTSG, IRF7, DIO3, PPARA, AGT, FAS, IRF5, EIF2AK2, TGM2, F2R, TGFB1, CTNNB1, IRF1, PLAU, IL10RA, PML, HGF, FBN1, SEMA7A, BRD4, GMNN, JUNB, KLF4, IRF3, NR4A3, CCR2, MYCN, CD44, CCN2, TGFB2, SPDEF, POU5F1, CDKN2A, RUNX3, MYOCD, SOX1, BCL6, CPXM1, CST5, PGR, RETNLB, EOMES, IGF1, ROCK1, SMAD3, NKX2-3, AHR, PPARGC1A, SP1, STAT1, IFNG, IGF2BP1

Column: 12958_2022_908_MOESM2_ESM.xlsx-Supplemental_Table_2-Supplemental_Table_2_Predicted_Upstream_Regulators_Identified_in_the_Decidua
Caption: molecules showing an activation state and 15 molecules showing an inhibited state (Supplementary Table **2**)  Additional file 2: Supplementary Table S2. Predicted upstream regulators identified in the decidua
Genes (19): AHR, CCR2, JUN, MAP2K1, CR1L, ROCK1, IGF1R, GATA6, PPARGC1A, TWIST1, SPDEF, RUNX3, CD44, CTSG, FGFR2, FAS, SMARCB1, VEGFA, TGFB1
